Gene lists read by software from the paper's tables and supplementary files (Rummagene). Names were converted to human gene symbols, whatever the organism studied; row order is not kept.

Genes (12): ITGA2B CD9 ITGB2 NT5E CD55 FUT4 CD14 ALCAM MME THY1 ANPEP ITGA5
Column: ijo2010269a.nxml--Unnamed_0
Caption: and after 8 days of culture. Cell culture led to a clear phenotype homogenization (**Table 1**)  Phenotypic characterization of native and cultured ASCsMesenchymal markersCD9CD10CD13CD49eCD55CD73CD90CD166Haematopoietic markersCD3CD11cCD14CD15CD16CD18CD41

Paper: PMC3172585
